Paper: PMC3363069
Gene lists read by software from the paper's tables and supplementary files (Rummagene). Names were converted to human gene symbols, whatever the organism studied; row order is not kept.

Column: PPAR2012-976089.nxml--Gene_name
Genes (5): ACOX1 ICAM1 MT-CO2 PPARA TNF
